Paper: PMC8155887
Gene lists read by software from the paper's tables and supplementary files (Rummagene). Names were converted to human gene symbols, whatever the organism studied; row order is not kept.

Column: ijms-22-05276.nxml--Symbol
Caption: suspected of being involved in the development of muscular dystrophies (see Table 1 and **Table 2**)  Overview of muscular dystrophies linked to deficiency in sarcolemma repairLGMD1ILGMD2ALGMD2BLGMD2LLGMD1CMMD1 or Miyoshi myopathy
Genes (10): ANO5, ANXA4, DYSF, CAV3, ANXA1, TRIM72, ANXA5, ANXA6, ANXA2, ANXA7
